Paper: PMC11744895 (part 5 of 5)
Source: Rummagene, which extracts columns of genes from supplementary tables. Genes are given as human symbols even where the study used another organism, and not in the table's order.

Column: 13046_2025_3276_MOESM2_ESM.xlsx-GO-BP_lipid-Unnamed_153
Genes (19): ABCG5, ABCG8, AKR1C1, APOA1, APOA4, APOA5, CD36, CEL, CYP8B1, ENPP7, FABP2, LDLR, LEP, LIMA1, LPCAT3, NPC1L1, PNLIP, SOAT2, UGCG

Column: 13046_2025_3276_MOESM2_ESM.xlsx-GO-BP_lipid-Unnamed_154
Genes (5): CNR1, DAGLA, DAGLB, FABP5, PLCB1

Column: 13046_2025_3276_MOESM2_ESM.xlsx-GO-BP_lipid-Unnamed_155
Genes (7): CNR1, DAGLA, DAGLB, F2R, FABP5, GRM5, PLCB1

Column: 13046_2025_3276_MOESM2_ESM.xlsx-GO-BP_lipid-Unnamed_157
Genes (45): ABCA1, ABCA3, ABCG1, ABCG5, ABCG8, APOA1, APOA2, APOA4, APOB, APOE, ATG2B, C2CD2L, CERT1, CETP, CPTP, GLTP, GLTPD2, GRAMD1A, GRAMD1B, GRAMD1C, MTTP, NPC2, OSBP, OSBPL2, OSBPL5, OSBPL8, PITPNA, PITPNB, PITPNC1, PITPNM1, PITPNM2, PLEKHA3, PLEKHA8, PLTP, PRELID1, PRELID2, PRELID3A, PRELID3B, STAR, STARD3, STARD4, STARD5, TIPE3, TRIAP1, TTPA

Column: 13046_2025_3276_MOESM2_ESM.xlsx-GO-BP_lipid-Unnamed_158
Genes (11): AUP1, BSCL2, CDS1, CDS2, FITM1, FITM2, LDAF1, PLA2G4C, SMIM22, SQLE, ZFYVE1

Column: 13046_2025_3276_MOESM2_ESM.xlsx-GO-BP_lipid-Unnamed_159
Genes (8): ACSL1, ACSL5, AKT1, AKT2, EPRS1, FABP3, IRS2, THBS1

Column: 13046_2025_3276_MOESM2_ESM.xlsx-GO-BP_lipid-Unnamed_160
Genes (7): ATP11A, ATP11C, ATP8A1, ATP8A2, ATP8B1, CDC50A, CDC50B

Column: 13046_2025_3276_MOESM2_ESM.xlsx-GO-BP_lipid-Unnamed_161
Genes (81): ABCC4, ADORA1, ADORA2A, AGT, AGTR1, AGTR2, APBA1, AVP, AVPR1A, BMP6, C1QTNF1, CCK, CPLX1, CRH, CRHR1, CRY1, CYP19A1, EDN1, FZD4, GAL, GALR1, GDF9, GHRL, GIPC1, GJA1, GLS, GLS2, GRM2, GRM7, HRH3, IL1B, INHBA, KDM5B, KMO, LEP, MAP2K6, MYB, NKX3-1, NOS2, NPY5R, NTRK2, NTSR1, OXT, P2RX4, PLA2G10, PLA2G3, PLA2G4A, POMC, PPFIA1, PPFIA2, PPFIA3, PPFIA4, PTGES, PTPN11, RAB3A, RAB3GAP1, REN, RETN, RIMS1, SELENOM, SLC12A2, SLC17A7, SLC1A1, SLC1A2, SLC1A3, SLC1A6, SLC1A7, SLC38A2, SNAP25, SPP1, STX1A, STXBP1, SYT1, TAC1, TMF1, TNFRSF11A, TNFSF11, TRH, TSPOAP1, UNC13B, VAMP2

Column: 13046_2025_3276_MOESM2_ESM.xlsx-GO-BP_lipid-Unnamed_162
Genes (34): ACSL1, ACSL3, ACSL5, AKT1, AKT2, ARL6IP1, ARL6IP5, ATP1A2, CD36, CLN8, EPRS1, FABP3, GRM1, IRS2, ITGB1, KCNJ10, NTSR1, PER2, PSEN1, RPS6KB1, SLC1A1, SLC1A2, SLC1A3, SLC1A4, SLC1A5, SLC1A6, SLC27A1, SLC27A2, SLC27A4, SLC27A5, SLC2A1, SLC7A11, SPX, THBS1

Column: 13046_2025_3276_MOESM2_ESM.xlsx-GO-BP_lipid-Unnamed_163
Genes (81): AACS, ABCD1, ABHD16A, ACACA, ACAT1, ACLY, ACOT7, ACSBG1, ACSBG2, ACSF3, ACSL1, ACSL3, ACSL4, ACSL5, ACSL6, ACSM2A, ACSS3, ALOX12, ALOX15, ALOX15B, ALOX5, ALOX5AP, AWAT1, AWAT2, BDH1, BDH2, CBR4, CYP4A11, CYP4F11, CYP4F12, CYP4F2, CYP4F3, DGAT1, DGAT2, ELOVL1, ELOVL2, ELOVL3, ELOVL4, ELOVL5, ELOVL6, ELOVL7, FAR1, FAR2, FASN, FITM2, GCDH, GGT1, GGT5, GGT6, GGT7, GGTA1, GGTLC1, GGTLC2, GGTLC3, HACD1, HACD2, HMGCL, HMGCLL1, HMGCS2, HPGD, HSD17B12, HSD17B4, HSD17B8, HTD2, LOC102724197, LTC4S, LYPLA2, NUDT7, OXCT1, OXCT2, PAM, PPT1, PPT2, PTGR1, SCD, SCD5, SLC25A1, SLC27A5, TECR, THEM5, TYRP1

Column: 13046_2025_3276_MOESM2_ESM.xlsx-GO-BP_lipid-Unnamed_164
Genes (16): ABCD1, ABHD16A, ACAT1, ACOT7, BDH1, CYP4A11, CYP4F11, CYP4F12, CYP4F2, CYP4F3, FITM2, HPGD, LYPLA2, NUDT7, OXCT1, OXCT2

Column: 13046_2025_3276_MOESM2_ESM.xlsx-GO-BP_lipid-Unnamed_165
Genes (61): AACS, ACACA, ACAT1, ACLY, ACSBG1, ACSBG2, ACSF3, ACSL1, ACSL3, ACSL4, ACSL5, ACSL6, ACSS3, ALOX12, ALOX15, ALOX15B, ALOX5, ALOX5AP, AWAT1, AWAT2, BDH1, BDH2, CBR4, ELOVL1, ELOVL2, ELOVL3, ELOVL4, ELOVL5, ELOVL6, ELOVL7, FAR1, FAR2, FASN, GCDH, GGT1, GGT5, GGT6, GGT7, GGTA1, GGTLC1, GGTLC2, GGTLC3, HACD1, HACD2, HMGCL, HMGCLL1, HMGCS2, HPGD, HSD17B12, HSD17B8, HTD2, LOC102724197, LTC4S, PAM, PPT1, PPT2, SCD, SCD5, SLC25A1, SLC27A5, TECR

Column: 13046_2025_3276_MOESM2_ESM.xlsx-GO-BP_lipid-Unnamed_166
Genes (50): ABCD1, ABCD2, ABCD3, ABCD4, ACACA, ACACB, ACSL1, ACSL5, AKT1, AKT2, ARL6IP1, ARL6IP5, ATP1A2, CD36, CLN8, CPT1A, CPT1B, CPT2, GRM1, IRS2, ITGB1, KCNJ10, MID1IP1, NTSR1, PER2, PRAF2, PRKAA2, PRKAB2, PRKAG2, PSEN1, SLC17A6, SLC17A7, SLC17A8, SLC1A1, SLC1A2, SLC1A3, SLC1A6, SLC1A7, SLC25A12, SLC25A13, SLC25A18, SLC25A20, SLC25A22, SLC27A1, SLC27A5, SLC2A1, SLC38A7, SLC7A11, THBS1, THRSP

Column: 13046_2025_3276_MOESM2_ESM.xlsx-GO-BP_lipid-Unnamed_167
Genes (7): DBI, GBA1, HHATL, RAB3GAP1, RAB3GAP2, RABL3, SVIP

Column: 13046_2025_3276_MOESM2_ESM.xlsx-GO-BP_lipid-Unnamed_168
Genes (35): ABCA2, ABCA3, ACSL3, ADGRF5, APOC1, APOC2, ARF1, CAPN2, CHP1, CHRM5, DNAJC19, ENPP7, FABP3, GNB3, HTR2A, HTR2B, HTR2C, IDH1, LDLR, LPCAT1, MFSD2A, MTMR1, MTMR2, MTMR3, MTMR4, MTMR9, NR1H4, PDGFA, PDGFB, PHB2, PRKCD, RAB38, SCARB1, SLC27A1, STOML2

Column: 13046_2025_3276_MOESM2_ESM.xlsx-GO-BP_lipid-Unnamed_169
Genes (6): ABCA2, APOC1, LPCAT1, PDGFA, PDGFB, SLC27A1

Column: 13046_2025_3276_MOESM2_ESM.xlsx-GO-BP_lipid-Unnamed_170
Genes (14): ACSL3, ADGRF5, APOC2, CAPN2, CHP1, ENPP7, FABP3, HTR2A, HTR2B, HTR2C, NR1H4, PRKCD, RAB38, STOML2

Column: 13046_2025_3276_MOESM2_ESM.xlsx-GO-BP_lipid-Unnamed_171
Genes (171): ABCA1, ABCA12, ABCA2, ABCA3, ABCA7, ABCA8, ABCB4, ABCG1, ABCG5, ABCG8, ABHD5, ACACB, ACSL1, ACSL5, ADIPOQ, ADORA1, ADORA2A, AGT, AGTR1, AGTR2, AKT1, AKT2, ANXA2, APOA1, APOA2, APOA4, APOA5, APOB, APOC1, APOC2, APOC3, APOC4, APOE, ARL6IP1, ARL6IP5, ARV1, ASXL1, ASXL2, ATP1A2, ATP8A1, ATP8A2, AVP, AVPR1A, AVPR1B, BMP6, C1QTNF1, C3, CAV1, CCK, CD36, CDC50A, CES1, CETP, CIDEA, CRH, CRHR1, CRP, CRY1, CYP19A1, CYP4A11, CYP4F2, CYP8B1, DBI, DISP3, EDN1, EEPD1, EGF, EHD1, ENPP7, EPRS1, ERFE, FABP3, FASLG, FIS1, FITM1, FITM2, FURIN, GAL, GALR1, GDF9, GHRL, GPS2, GRM7, HILPDA, HRH3, IKBKE, IL1B, IL6, IRS2, ITGAV, ITGB1, ITGB3, KDM5B, KMO, LAMTOR1, LDLRAP1, LEP, LIPG, LPCAT3, LPL, LRAT, LRP1, MAP2K6, MSR1, MYB, NAXE, NFKB1, NFKBIA, NKX3-1, NPY5R, NR1H2, NR1H3, NTSR1, NUS1, OSBPL11, OSBPL6, OSBPL8, OXT, P2RX4, PCSK9, PER2, PLA2G10, PLA2G3, PLA2G4A, PLA2R1, PLIN2, PLIN3, PLIN5, PLTP, PNPLA2, POMC, PON1, PPARA, PPARD, PPARG, PRELID1, PRKCD, PRKN, PSEN1, PTCH1, PTGES, PTPN11, PTPN2, RAB3GAP1, REN, RETN, SCARB1, SCP2, SCP2D1, SHH, SIRT1, SLC12A2, SPP1, SREBF2, SSTR4, STXBP1, SYK, TAC1, THBS1, TMF1, TNF, TNFRSF11A, TNFSF11, TRH, TRIAP1, TSPO, TTC39B, VSTM2A, YJEFN3, ZC3H12A, ZDHHC8

Column: 13046_2025_3276_MOESM2_ESM.xlsx-GO-BP_lipid-Unnamed_172
Genes (50): ABCA1, ABCA2, ABCG1, ABCG5, ABCG8, ABHD5, ADORA1, AGTR2, AKT1, AKT2, APOA2, APOC1, APOC2, APOC3, ARL6IP5, ASXL1, CES1, CRP, CRY1, CYP4F2, EGF, FIS1, GRM7, HRH3, IL6, IRS2, ITGAV, ITGB3, LEP, NFKB1, NFKBIA, NPY5R, NR1H2, NR1H3, OSBPL8, PCSK9, PLA2G10, PLA2R1, PNPLA2, PPARA, PPARD, PPARG, PTPN11, PTPN2, SHH, SREBF2, THBS1, TNF, TRH, TTC39B

Column: 13046_2025_3276_MOESM2_ESM.xlsx-GO-BP_lipid-Unnamed_173
Genes (108): ABCA1, ABCA12, ABCA3, ABCA7, ABCA8, ABCB4, ACACB, ACSL1, ACSL5, ADIPOQ, ADORA2A, ANXA2, APOA1, APOB, APOC4, APOE, ARL6IP1, ASXL2, ATP8A1, ATP8A2, AVP, AVPR1A, AVPR1B, BMP6, C1QTNF1, C3, CAV1, CCK, CD36, CDC50A, CES1, CETP, CIDEA, CRH, CYP19A1, CYP4A11, CYP4F2, CYP8B1, DBI, EDN1, EEPD1, EHD1, ENPP7, ERFE, FABP3, FASLG, FITM1, FITM2, GAL, GALR1, GHRL, GPS2, HILPDA, IKBKE, IL1B, ITGB1, KMO, LDLRAP1, LIPG, LPCAT3, LPL, LRAT, LRP1, MAP2K6, MSR1, MYB, NFKB1, NFKBIA, NKX3-1, NR1H2, NR1H3, NTSR1, OSBPL11, OXT, P2RX4, PLA2G10, PLA2G3, PLA2G4A, PLA2R1, PLIN2, PLIN3, PLIN5, PLTP, PON1, PRELID1, PRKCD, PSEN1, PTCH1, PTGES, RAB3GAP1, RETN, SCARB1, SCP2, SCP2D1, SIRT1, SLC12A2, SPP1, SREBF2, SSTR4, STXBP1, TAC1, TMF1, TNFRSF11A, TNFSF11, TRIAP1, VSTM2A, ZC3H12A, ZDHHC8

Column: 13046_2025_3276_MOESM2_ESM.xlsx-GO-BP_lipid-Unnamed_174
Genes (6): APOE, CD36, FABP5, MFSD2A, SLC27A1, SLC27A4

Column: 13046_2025_3276_MOESM2_ESM.xlsx-GO-BP_lipid-Unnamed_175
Genes (48): ACSL1, ACSL5, ADORA1, ADORA2A, AGTR2, AKT1, AKT2, ARL6IP1, ARL6IP5, ATP1A2, AVP, AVPR1A, AVPR1B, CCK, CYP4A11, CYP4F2, EDN1, EPRS1, ERFE, FABP3, FIS1, GRM7, HRH3, IL1B, IRS2, ITGB1, KMO, MAP2K6, NPY5R, NTSR1, OXT, P2RX4, PER2, PLA2G10, PLA2G3, PLA2G4A, PLA2R1, PPARA, PSEN1, PTGES, RAB3GAP1, SSTR4, STXBP1, SYK, THBS1, TNFRSF11A, TNFSF11, TRH

Column: 13046_2025_3276_MOESM2_ESM.xlsx-GO-BP_lipid-Unnamed_176
Genes (14): ADORA1, AGTR2, AKT1, AKT2, ARL6IP5, CYP4F2, FIS1, GRM7, HRH3, IRS2, NPY5R, PLA2R1, THBS1, TRH

Column: 13046_2025_3276_MOESM2_ESM.xlsx-GO-BP_lipid-Unnamed_177
Genes (14): ABCA3, ABCA7, ABCB4, APOA1, APOE, ATP8A1, ATP8A2, CDC50A, CETP, DBI, FASLG, PRELID1, PRKCD, TRIAP1

Column: 13046_2025_3276_MOESM2_ESM.xlsx-GO-BP_lipid-Unnamed_178
Genes (12): ABCD1, ABCD2, ANXA1, AVP, AVPR1A, CD74, FABP5, IL1B, PIBF1, PLA2G3, PTGS2, SIRT1

Column: 13046_2025_3276_MOESM2_ESM.xlsx-GO-BP_lipid-Unnamed_179
Genes (9): ABCD1, ABCD2, ANXA1, AVP, AVPR1A, CD74, IL1B, PLA2G3, PTGS2

Column: 13046_2025_3276_MOESM2_ESM.xlsx-CSC_signatures-SHATS_CSR_SIGNATURE
Genes (87): ASPM, ATAD2, BIRC5, BUB1, BUB1B, CCNA2, CCNB1, CCNB2, CDC20, CDC7, CDKN3, CENPA, CENPF, CENPU, CEP55, CIRBP, CKS1B, CKS2, CST3, DBF4, DLGAP5, DSCC1, DTL, ECT2, ESPL1, FANCI, FBXO5, FEN1, FOXM1, GPSM2, GTPBP4, HMGB2, HMMR, IGFBP4, IL6ST, ISG20L2, KIF11, KIF14, KIF15, KIF20A, KIF23, KIF2C, KIF4A, LAMB2, MAD2L1, MCAM, MCM4, MCM6, MELK, MSH2, MTIF2, NCAPG, NCAPH, NDC80, NEK2, NUSAP1, OIP5, PAICS, PBK, PCLAF, PDSS1, PRC1, PTTG1, PUS7, RACGAP1, RAD51, RAD51AP1, RCC1, RFC4, RRM2, SKP2, SMC2, SMC4, SNRPA1, SPDL1, SPTAN1, STMN1, TALDO1, TBC1D31, TOP2A, TPX2, TRIP13, TTC13, TTK, UBE2C, UCK2, ZWINT

Column: 13046_2025_3276_MOESM2_ESM.xlsx-CSC_signatures-CREIGHTON_CD44_CD24-_low-MS_UP
Genes (106): ABR, ADAMTS7, ANTXR2, APOBEC3G, ARHGAP24, ARHGEF2, ARID1B, ARID5B, ATP2B1, BASP1, BICD1, BIN1, BTG1, CACNA1G, CCDC92, CCND2, CCNL1, CDK17, CHST11, CHST2, CHST7, CNR1, CPS1, CTNNB1, CYGB, DDB2, DDIT4, DNM1, DTX1, DYM, EBF1, EIF1, EIF4ENIF1, EMP3, EPG5, FKBP5, FLII, FMNL2, FOXO1, FRAS1, FSTL4, FXYD5, FYN, GAS7, GGCX, HIPK2, HPS1, IFFO1, IFNAR1, IRF5, ISCU, JADE2, KLF12, KLF13, KLF7, KPNA3, LIX1L, LUZP1, MAML2, MAP4K4, MEF2A, MYCBP2, NDST2, NFRKB, NT5E, NUP188, PALM2AKAP2, PDE4A, PDE4DIP, PER1, PLEKHG2, POLR2A, POU2F2, PPP3CA, PSD, PTGS1, PTPRA, QKI, RERE, SEPTIN6, SH2B3, SH3BGRL3, SH3KBP1, SLC11A1, SLC25A16, SMIM3, SMPD1, SMYD3, SOX6, SSBP2, ST3GAL2, ST3GAL5, SYNE3, TCHP, TENT4A, TMED5, TMEM255B, TNRC6B, TRAM2, TRIO, TUT7, VIM, ZBTB16, ZEB2, ZMYM2, ZNF335

Column: 13046_2025_3276_MOESM2_ESM.xlsx-CSC_signatures-CREIGHTON_CD44_CD24-_low-MS_DN
Genes (239): AFDN, AGR2, AGR3, AIF1L, AMOTL2, ANLN, ANO2, ARHGAP29, ARHGAP8, ARHGEF26, ATP1B1, B3GALNT1, BAIAP2L1, BIRC5, BPNT1, BSPRY, BTBD8, BZW2, C3orf52, CAP2, CAPN13, CASK, CBX2, CCDC34, CCL14, CDC25A, CDC50B, CDS1, CENPA, CENPF, CFB, CGN, CISH, CNKSR3, COBL, COX6C, CREB3L4, CRISP3, CSE1L, CTBP2, CYB561, DCAF12, DEFA1, DEGS2, DSC2, DSCC1, DYNC2I2, EDN1, EFNA1, EIF2B5, ELAPOR1, ELAVL2, ELF3, EMC2, ENAH, ENSA, EPB41L4B, EPB41L5, EPCAM, EPHB3, EPN3, EPPK1, ERBB3, ERI2, ERMP1, ESRP1, EXPH5, F11R, FANK1, FAXC, FGFR2, FNBP1L, FOXA1, FRK, FRMD3, GATA3, GCNT1, GGCT, GINS2, GPATCH2, GPR37, GRB14, GRHL1, GRHL2, GSTO2, GTF2H5, HES1, HID1, HILPDA, IDH2, IFT81, IGSF3, IL20RA, INPP4B, IRF6, IRX5, JPT1, JPT2, KCNK1, KCTD3, KDF1, KDM5B, KIAA1217, KIF1B, KIF4A, KIF9, KLHL27, KRTCAP3, LGR4, LNX2, LPGAT1, LRATD2, LRRC1, LTF, MAGI1, MAGI3, MAL2, MAP3K13, MAP7, MARVELD2, MARVELD3, MATCAP2, MB, MCM2, MCM4, MECOM, MIS18A, MLF1, MNS1, MPZL2, MTX2, MYO5C, MYO6, NAA25, NEDD4L, NEK2, NFATC3, NFIA, NHERF1, NKX3-1, NPNT, NTN4, NVL, OAZ3, OVOL2, PAK3, PARD3, PARD6B, PATJ, PAWR, PAX9, PBX1, PDLIM5, PGM2, PIERCE2, PIK3R3, PIN4, PKIB, PKP4, PLCB4, PLCH1, PLK2, PLPP6, PLS1, PODXL, POLA2, PPFIA3, PPM1H, PPP1R9A, PRLR, PROM2, PRRG4, PTPRF, PTTG1, RAB25, RASEF, RASSF7, RDH13, RHPN2, ROGDI, RPL39L, RPRD1A, SEMA3F, SERTAD4, SH3RF1, SHANK2, SHB, SHROOM3, SLC16A14, SLC22A5, SLC39A4, SMAD1, SNRPE, SORBS2, SPDEF, SPINT2, SPTSSA, SSX2IP, STC2, STX6, SUV39H2, SYDE2, SYNE4, TATDN1, TC2N, TCEA3, TCIM, TESMIN, THAP10, TJP3, TK1, TLR4, TM4SF1, TM4SF18, TMEM106C, TMEM254, TMPRSS3, TOM1L1, TOP2A, TOX3, TPD52, TRAPPC6A, TRPS1, TSPAN12, TSPAN15, TSPAN2, TSPYL5, ULK2, USP43, VASH2, VAV3, VEPH1, WWC1, WWP1, ZNF750, ZNF77, ZNF823, ZNF85, ZNF93

Column: 13046_2025_3276_MOESM2_ESM.xlsx-CSC_signatures-LIM_MaSC_ENRICHED_UP
Genes (485): ABI3BP, ABTB3, ACER2, ACTA2, ACTG2, ACVR2A, ADAMTS1, ADAMTS2, ADARB1, ADGRA2, ADGRL1, AEBP1, AGPAT4, AHI1, AKT3, ALDH1L2, AMOTL1, ANGPTL2, ANKRD1, ANTXR1, AOPEP, APOE, AQP9, ARC, ARHGAP20, ARHGAP24, ARHGAP25, ARHGEF25, ARHGEF28, ARK2C, ARMH4, ARSI, ASPHD2, ATP2A2, AXL, BACH1, BAG3, BCAR1, BCL2L11, BCOR, BMAL1, BMP1, BMP7, BNC1, C19orf12, C1QTNF12, C1QTNF4, CACNB4, CADM1, CALD1, CALML3, CALU, CARD10, CAV1, CAVIN2, CBLB, CCDC3, CCDC85B, CCN2, CCND2, CD36, CD70, CDC42EP2, CDH13, CDH3, CDH4, CDKN1A, CHST3, CHST7, CHSY3, CLIP3, CLMP, CLXN, CNN1, CNP, CNRIP1, COL12A1, COL14A1, COL16A1, COL17A1, COL18A1, COL23A1, COL4A1, COL4A2, COL5A1, COL5A2, COL7A1, COL9A2, CPNE8, CPXM1, CRISPLD1, CRLF1, CRYAB, CSDC2, CSPG4, CSRP2, CTNNAL1, CXCL14, CYGB, DCBLD2, DCHS1, DCUN1D3, DIPK2A, DKK3, DLK2, DLL1, DMWD, DOCK10, DPYSL3, DST, DUSP6, DUSP7, DZIP1L, EBF3, ECRG4, EDARADD, EDNRB, EEPD1, EFNB1, EGFR, EGR2, EGR3, EID3, ELK3, ELOVL4, ELP5, ENC1, ENPP2, EOGT, EPAS1, EPDR1, EPHB1, ERF, ETS1, ETV5, EVA1A, EVC, EXT1, FABP5, FAM184A, FAM216A, FAS, FBLN1, FBLN7, FBXO30, FERMT2, FEZ1, FGFRL1, FGL2, FHL1, FHOD3, FJX1, FLNC, FLRT2, FMOD, FOXP1, FST, FXYD1, FZD8, GEM, GJA1, GJC1, GNAI1, GNB4, GNG11, GOLIM4, GPC3, GPR176, GPR3, GPR87, GPSM1, GSN, GYPC, HACD1, HAS2, HDAC4, HEG1, HGFAC, HRAS, HS3ST3A1, HSPB2, HSPG2, HTRA1, ICAM1, ID4, IGFBP2, IGFBP3, IGFBP4, IGFBP6, IL17B, IL17RD, IL1B, IL24, IL6, IL6ST, INKA1, IRAG1, IRX4, ISM1, ITGA1, ITGA6, ITGA9, ITGB1, ITGB4, ITM2A, JAG1, JAM2, JAM3, KANK4, KCNIP3, KCNMA1, KCNMB1, KLHL21, KLHL29, KLHL42, KRT14, KRT16, KRT5, KRT75, L3HYPDH, LAG3, LAMA1, LAMA3, LAMB1, LAMB3, LAMC1, LARGE2, LBH, LCA5, LCAT, LEP, LGALS1, LGALS7, LGR6, LHFPL6, LIFR, LIMA1, LIMS2, LMOD1, LRCH2, LRP1, LRP4, LRRC8C, LRRN1, LTBP4, LUZP1, MALT1, MAMDC2, MAOB, MAP3K7CL, MATN2, MBNL1, MCAM, MEDAG, MEF2C, MEST, MFNG, MGARP, MIA, MICAL2, MME, MMP2, MPDZ, MRGPRF, MSRB3, MSX1, MTCL2, MTSS1, MXRA7, MYC, MYH11, MYL9, MYLK, MYOCD, NBL1, NDN, NECTIN3, NETO2, NGF, NGFR, NLGN2, NNAT, NNMT, NPTX2, NRCAM, NRG1, NRP1, NRP2, NSG1, NT5E, NTF3, NTRK2, NUDT10, NUDT11, NXN, OSBPL6, OSR1, OXTR, P3H1, P3H2, PALM2AKAP2, PAMR1, PARD6G, PCBP4, PCDH18, PCDH19, PCDH7, PCDHGC3, PCOLCE, PDGFA, PDLIM4, PDLIM7, PDPN, PEG3, PELO, PGF, PHLDA3, PHLDB1, PKD1, PKD2, PKNOX2, PKP1, PLA2G7, PLCH2, PLEKHA4, PLPP1, PLPP3, PLS3, PLXNA2, PODN, POGLUT2, POPDC1, POPDC2, POSTN, POU3F1, PPP1R14A, PPP1R16B, PPP1R18, PPP1R3C, PPP2R2B, PRDM1, PRICKLE1, PRICKLE2, PRNP, PROS1, PRRX1, PRX, PSD2, PTGS2, PTPRE, PTPRT, PXDC1, PXN, QKI, QRICH2, RAB34, RAPGEF1, RARB, RARRES2, RASIP1, RASL12, RBPMS, RCN3, RCSD1, RECK, RELN, RFLNB, RFX2, RHOJ, RND3, RUSC2, SBSPON, SCARF2, SCHIP1, SCML2, SCN4B, SDK2, SEC24D, SEMA3C, SEMA5A, SERPINF1, SERPING1, SERPINH1, SGCB, SGIP1, SH2D5, SH3TC1, SHE, SIAH2, SIMC1, SKI, SLC12A4, SLC1A3, SLC1A5, SLC25A4, SLC27A3, SLC27A6, SLC2A3, SLC38A5, SLC4A3, SLC6A8, SLCO3A1, SLIT2, SLIT3, SMTN, SNAI2, SNCA, SNTB2, SOBP, SORBS1, SORCS1, SOX11, SPARC, SPHK1, SPRED1, SRGN, SRPX, SSBP2, SSH1, STAC, STAC2, STARD8, STXBP4, SULF1, SVEP1, SYDE1, SYNM, TACC1, TAGLN, TAMALIN, TBX2, TCF3, TCF4, TCOF1, TES, TGFB1I1, TGFBR3, THBS1, THSD1, THY1, TIE1, TIMP3, TINAGL1, TM7SF3, TMEM121, TMEM178A, TMEM201, TMEM204, TMEM255B, TMEM47, TMEM64, TNS1, TNS4, TOX, TP63, TPM2, TPST1, TRIM29, TRIM9, TRO, TRPC1, TSHZ2, TSHZ3, TSKU, TSPYL2, TTL, TTYH2, TUBB6, TWIST2, UCN2, UNC45A, UPP1, VCAN, VGLL3, VIM, VIT, VSIR, VSNL1, WIF1, WIPF1, WTIP, YAF2, ZC3H12B, ZNF219, ZNF423

Column: 13046_2025_3276_MOESM2_ESM.xlsx-CSC_signatures-LIM_MaSC_ENRICHED_DN
Genes (426): ABCA3, ABHD11, ABHD14B, ABHD17C, ACAD10, ACOT13, ACOT4, ACOT8, ACY1, ADAM10, ADAT1, ADD3, AKAP10, AKIP1, ALAD, ALDH1A3, ALDH3B2, ALDH5A1, ALG8, ALKBH6, ANKRA2, ANO9, ANXA4, ANXA7, AP1G2, AP1M2, AP3S2, ARFGEF3, ARHGEF16, ARPC1A, ARRDC1, ARRDC4, ASB8, ATG2A, ATP1B1, ATP6V0E2, ATP6V1E1, BAIAP2L1, BARX2, BATF, BCL2L13, BCL3, BDH1, BIK, BNIPL, BOLA1, BTC, C11orf52, C11orf71, C1GALT1C1, C1orf210, C1orf50, C5orf22, CA2, CACFD1, CAMSAP3, CAPG, CASZ1, CBLC, CCDC125, CCNG1, CCT6B, CD14, CD24, CDH1, CDK19, CEACAM1, CGN, CGNL1, CHCHD5, CHPT1, CHURC1, CIB1, CLCN3, CLDN1, CLDN3, CLDN4, CLDN7, CLDN8, CMAS, CMC1, COASY, COBL, CORO2A, CPT2, CRACR2B, CRB3, CREB3L4, CTPS2, CXCL17, DAPP1, DBNDD2, DCLRE1C, DCPH1, DECR2, DEFB1, DENND11, DENND2D, DERA, DHCR24, DHCR7, DHRS4, DHX32, DHX58, DLG3, DMBT1, DNAJC12, DTX3L, EDEM2, EHHADH, ELAPOR1, ELF3, ELL3, ELMO3, ENPP4, EPB41, EPCAM, ERBB2, ERBB3, ERLIN2, ESR1, ESRP1, EVPL, EXOC5, FAAH, FADD, FAM110A, FAM221A, FBXO6, FGF13, FOXA1, FRK, FUNDC1, GABRP, GALE, GATA3, GATB, GCA, GCC2, GET1, GIPC1, GJB2, GK, GLE1, GLUL, GOLM1, GOLPH3L, GRB7, GRHL1, GRTP1, GSTK1, GSTO2, H2AJ, H2BC21, HAGH, HCAR2, HDAC10, HDAC11, HDHD3, HERC4, HID1, HLCS, HOMER2, HPN, HTATIP2, IBTK, ICA1, IDE, IDO1, IFI35, IFNGR2, IFT43, ILDR1, IQGAP2, ISG20, IVD, KIAA0319L, KIF1B, KLF6, KLHL5, KLK11, KRT18, KRT19, KRT8, KYNU, LARS1, LGALS3BP, LIPH, LRBA, LRRC26, LSR, LTF, LYPD3, LYPLAL1, MANSC1, MAP3K1, MAPK13, MAPK9, MARVELD3, MB, MBOAT1, MBOAT2, MBTPS2, MCCC2, MIF4GD, MLPH, MPI, MRPL9, MRPS21, MTA3, MTIF2, MTUS1, MUC1, MVP, MYH14, MYO5B, MYO5C, NAT1, NCOA2, NDUFA7, NDUFV3, NECTIN4, NEU1, NGEF, NHERF1, NHLRC3, NHSL3, NIPSNAP2, NIPSNAP3A, NLRX1, NUDT1, NUDT2, NUP210, NUP37, OPLAH, ORAI1, OS9, OSBPL10, OXLD1, P2RX4, PACSIN3, PAFAH1B3, PAK1, PAOX, PARP2, PCBD2, PDZK1IP1, PEX11G, PEX13, PGAP2, PGAP3, PGD, PI4K2B, PIGO, PKN1, PLEKHG3, PLPP2, PLPP6, PNPO, PODXL, POLB, POMT1, PPA2, PPFIBP2, PPL, PPM1H, PPP1R1B, PRAG1, PRKCZ, PRLR, PRR13, PSMB8, PSMD10, PSME1, PTBP3, PTPN6, PTPRF, PXMP2, PXYLP1, PYROXD2, RAB11FIP1, RAB11FIP4, RAB25, RAB3IP, RAB5B, RAD51D, RALGPS1, RASSF7, RBM47, REEP6, RER1, RFX1, RHBDD2, RHOV, RHPN2, RMDN3, RNASEH2A, RNASEH2B, RNF130, RNF135, RORC, RPL22, RREB1, RRM2B, RWDD3, SCYL3, SDCBP2, SDSL, SEPSECS, SERINC3, SFXN1, SGSM3, SH3BP2, SHMT1, SHTN1, SIDT1, SIGIRR, SIL1, SIRT5, SLC10A7, SLC16A5, SLC25A35, SLC28A3, SLC35A1, SLC35A3, SLC35D2, SLC37A1, SLC39A11, SLC39A9, SLC44A4, SLC46A3, SLC49A3, SLC5A1, SLC5A6, SLC67A1, SNAP29, SNORC, SNRNP35, SNX10, SNX14, SNX15, SNX8, SORBS2, SORL1, SPATA13, SPDEF, SPINT1, SQOR, SSH3, ST14, STAP2, STARD10, STAT5A, STAT6, STRBP, STX8, STXBP2, SULF2, SULT2B1, SUSD4, SYNGR1, SYTL4, TAF10, TANGO2, TBC1D8, TCIRG1, TDRKH, TFAP2A, TFCP2L1, TGM2, THNSL2, THUMPD3, TIA1, TIRAP, TJP3, TK2, TLCD4, TLR3, TLR5, TM7SF2, TMC4, TMED3, TMEM125, TMEM128, TMEM135, TMEM139, TMEM158, TMEM181, TMEM41A, TMEM54, TMEM62, TMEM9B, TMPRSS13, TMPRSS2, TNF, TNFAIP2, TOM1, TOM1L1, TPCN1, TPD52, TRAM1, TRAPPC6A, TRIM68, TSG101, TSPAN17, TSPAN33, TST, TUFT1, UNC93B1, UROS, VILL, VIPR1, VRK3, VTCN1, WDR31, WFDC2, WNK4, ZDHHC12, ZDHHC24, ZFAND2B, ZFP3, ZNF334, ZNF524, ZNF750, ZSCAN20, ZSWIM4

Column: 13046_2025_3276_MOESM2_ESM.xlsx-CSC_signatures-PECE_MAMMARY_STEM_CELL_UP
Genes (141): ABHD6, ACTG1, AK1, AKR1C1, AKR1C2, APOE, ATP5F1E, ATP5ME, ATP5MG, BAG3, BBLN, CDC42SE2, CEBPD, CLTB, CLU, CNP, CNPPD1, COX4I1, COX6C, COX7A2, CSTB, DDR1, DDT, DDX24, DLL1, DUSP7, DYNLL1, EDF1, EEF1D, EHD4, EIF3K, EPS8L2, F11R, FAU, GAPDH, GNPTAB, GUCD1, HINT1, HINT3, IL4R, INHBC, JAG1, KARS1, KRT14, KRT16, KRT17, KRT6B, KRT8, LAMB3, LAMTOR2, MANBA, MGP, MT1E, MT1F, MT1G, MT1H, MT1HL1, MT1X, MT2A, NACA, NDP, NDUFA11, NDUFA6, NDUFAF8, NDUFB2, NFIB, NOP53, OXLD1, PERP, PET100, PKP1, PPIA, PRDX2, PTMA, RALA, RBIS, RC3H2, RPL10A, RPL13, RPL13A, RPL15, RPL18A, RPL22, RPL23A, RPL24, RPL27A, RPL28, RPL35A, RPL36AL, RPL39, RPL41, RPL7A, RPL8, RPLP1, RPLP2, RPS10, RPS12, RPS13, RPS14, RPS16, RPS18, RPS19, RPS19BP1, RPS2, RPS20, RPS25, RPS26, RPS28, RPS29, RPS3, RPS7, RPSA, S100A2, SEC61G, SELENOH, SERPINA3, SERPINB5, SMARCA4, SNRPE, SOCS3, SOD2, SOX4, SPTBN1, STK35, TALDO1, TBCA, TIMM8B, TMA7, TMSB10, TRAPPC5, TUBA4A, TUBB2A, TUBB2B, TUBB3, TUBB4B, TXN, UBA52, UBL5, UQCR11, UQCRB, WFS1

Column: 13046_2025_3276_MOESM2_ESM.xlsx-CSC_signatures-PECE_MAMMARY_STEM_CELL_DN
Genes (136): ACER3, AK2, ANKH, ANKRD10, ANP32E, APP, ARHGAP32, ARHGEF2, ARMC8, ATRX, BGN, BPNT2, BTBD19, BTF3L4, CA12, CALD1, CALM1, CCNL1, CDC16, CDC5L, CHD9, CHN1, CNEP1R1, CNOT8, COG6, COL6A1, CTSO, CTSZ, DCTD, DDX3X, DEGS1, DENND4C, DERL1, DESI2, DNM1, EBF1, EMP1, EPB41L3, EPS15, FAP, FAT3, FGFR1OP2, FHL1, FYRD1, GABBR1, GDI2, GLUD1, GNG2, GOLGA8B, GPRASP1, GUCY1B1, HEY1, IDI1, IGDCC4, ITGB1, JAG1, JAK1, JMJD1C, KDM7A, KIFAP3, KITLG, KLF12, KLHL28, KPNB1, MAP1LC3B, MMP14, NASP, NBPF10, NCBP3, NEMF, NID1, NKTR, NREP, NSMAF, P4HB, PANK3, PCDH18, PCDHB10, PCM1, PDIA3, PLBD1, PNISR, PUM2, PURB, QNG1, RAB2B, RABEP1, RASA1, REXO2, RGS17, RNF146, RO60, RPP14, RUFY3, RUSC1, SCAF4, SEC63, SHQ1, SLC24A2, SLC25A43, SLC30A7, SLC41A2, SLC7A6, SNED1, SPON1, SQLE, SRSF3, SRSF7, STX2, TCF7L2, TIA1, TIMM23, TM9SF2, TMEM230, TNRC6A, TPM4, TRIM27, TRIO, TRPC1, TUG1, TXNIP, UBE2K, UBL3, UBR5, URI1, VCAM1, VCAN, VMP1, WASF3, XRCC5, XRN2, ZBTB1, ZCCHC9, ZDHHC6, ZKSCAN1, ZNF862

Column: 13046_2025_3276_MOESM2_ESM.xlsx-CSC-signaling-KEGG_NOTCH_SIGNALING_PATHWAY
Genes (47): ADAM17, APH1A, CIRSR, CREBBP, CTBP1, CTBP2, DLL1, DLL3, DLL4, DTX1, DTX2, DTX3, DTX3L, DTX4, DVL1, DVL2, DVL3, EP300, HDAC1, HDAC2, HES1, HES5, JAG1, JAG2, KAT2A, KAT2B, LFNG, MAML1, MAML2, MAML3, MFNG, NCOR2, NCSTN, NOTCH1, NOTCH2, NOTCH3, NOTCH4, NUMB, NUMBL, PSEN1, PSEN2, PSENEN, PTCRA, RBPJ, RBPJL, RFNG, SNW1

Column: 13046_2025_3276_MOESM2_ESM.xlsx-CSC-signaling-KEGG_WNT_SIGNALING_PATHWAY
Genes (89): ACTB, APC, AXIN1, B2M, BCL9, BTRC, CCN4, CCND1, CCND2, CCND3, CSNK1A1, CSNK1D, CSNK1G1, CSNK2A1, CTBP1, CTBP2, CTNNB1, CTNNBIP1, CXXC4, DAAM1, DIXDC1, DKK1, DVL1, DVL2, EP300, FBXW11, FBXW2, FBXW4, FGF4, FOSL1, FOXN1, FRAT1, FRZB, FSHB, FZD1, FZD2, FZD3, FZD4, FZD5, FZD6, FZD7, FZD8, GAPDH, GSK3A, GSK3B, HPRT1, JUN, KREMEN1, LEF1, LRP5, LRP6, MYC, NHERF1, NKD1, NLK, PITX2, PORCN, PPP2CA, PPP2R1A, PYGO1, RHOU, RPL13A, SENP2, SFRP1, SFRP4, SOX17, TBXT, TCF7, TCF7L1, TLE1, TLE2, TLE5, WIF1, WNT1, WNT10A, WNT11, WNT16, WNT2, WNT2B, WNT3, WNT3A, WNT4, WNT5A, WNT5B, WNT6, WNT7A, WNT7B, WNT8A, WNT9A

Column: 13046_2025_3276_MOESM2_ESM.xlsx-CSC-signaling-KEGG_HEDGEHOG_SIGNALING_PATHWAY
Genes (56): BMP2, BMP4, BMP5, BMP6, BMP7, BMP8A, BMP8B, BTRC, CSNK1A1, CSNK1A1L, CSNK1D, CSNK1E, CSNK1G1, CSNK1G2, CSNK1G3, DHH, FBXW11, GAS1, GLI1, GLI2, GLI3, GSK3B, HHIP, IHH, LRP2, PRKACA, PRKACB, PRKACG, PRKX, PTCH1, PTCH2, RAB23, SHH, SMO, STK36, SUFU, WNT1, WNT10A, WNT10B, WNT11, WNT16, WNT2, WNT2B, WNT3, WNT3A, WNT4, WNT5A, WNT5B, WNT6, WNT7A, WNT7B, WNT8A, WNT8B, WNT9A, WNT9B, ZIC2

Column: 13046_2025_3276_MOESM2_ESM.xlsx-CSC-signaling-KEGG_MEDICUS_REFERENCE_TGF_BETA_SIGNALING_PATHWAY
Genes (8): SMAD2, SMAD3, SMAD4, TGFB1, TGFB2, TGFB3, TGFBR1, TGFBR2

Column: 13046_2025_3276_MOESM2_ESM.xlsx-CSC-signaling-KEGG_JAK_STAT_SIGNALING_PATHWAY
Genes (155): AKT1, AKT2, AKT3, BCL2L1, CBL, CBLB, CBLC, CCND1, CCND2, CCND3, CISH, CLCF1, CNTF, CNTFR, CREBBP, CRLF2, CSF2, CSF2RA, CSF2RB, CSF3, CSF3R, CSH1, CTF1, EP300, EPO, EPOR, GH1, GH2, GHR, GRB2, IFNA1, IFNA10, IFNA13, IFNA14, IFNA16, IFNA17, IFNA2, IFNA21, IFNA4, IFNA5, IFNA6, IFNA7, IFNA8, IFNAR1, IFNAR2, IFNB1, IFNE, IFNG, IFNGR1, IFNGR2, IFNK, IFNL1, IFNL2, IFNL3, IFNLR1, IFNW1, IL10, IL10RA, IL10RB, IL11, IL11RA, IL12A, IL12B, IL12RB1, IL12RB2, IL13, IL13RA1, IL13RA2, IL15, IL15RA, IL19, IL2, IL20, IL20RA, IL20RB, IL21, IL21R, IL22, IL22RA1, IL22RA2, IL23A, IL23R, IL24, IL26, IL2RA, IL2RB, IL2RG, IL3, IL3RA, IL4, IL4R, IL5, IL5RA, IL6, IL6R, IL6ST, IL7, IL7R, IL9, IL9R, IRF9, JAK1, JAK2, JAK3, LEP, LEPR, LIF, LIFR, MPL, MYC, OSM, OSMR, PIAS1, PIAS2, PIAS3, PIAS4, PIK3CA, PIK3CB, PIK3CD, PIK3CG, PIK3R1, PIK3R2, PIK3R3, PIK3R5, PIM1, PRL, PRLR, PTPN11, PTPN6, SOCS1, SOCS2, SOCS3, SOCS4, SOCS5, SOCS7, SOS1, SOS2, SPRED1, SPRED2, SPRY1, SPRY2, SPRY3, SPRY4, STAM, STAM2, STAT1, STAT2, STAT3, STAT4, STAT5A, STAT5B, STAT6, TPO, TSLP, TYK2

Column: 13046_2025_3276_MOESM2_ESM.xlsx-CSC-signaling-KEGG_MEDICUS_REFERENCE_TNF_NFKB_SIGNALING_PATHWAY
Genes (16): CHUK, IKBKB, IKBKG, MAP3K7, NFKB1, NFKBIA, RELA, RIPK1, TAB1, TAB2, TAB3, TNF, TNFRSF1A, TRADD, TRAF2, TRAF5
